Source: Rummagene, which extracts columns of genes from supplementary tables. Genes are given as human symbols even where the study used another organism, and not in the table's order.

Genes (9): TLR9, TLR5, TLR6, TLR7, TLR8, TLR1, TLR4, TLR3, TLR2
Column: jcb1830393.nxml--Primer_pairs
Caption: The primers used are listed in **Table II**  Primers used in this paperβ-ActinTLR1TLR2TLR3TLR4TLR5TLR6TLR7TLR8TLR9

Paper: PMC2575781
